Source: Rummagene, which extracts columns of genes from supplementary tables. Genes are given as human symbols even where the study used another organism, and not in the table's order.

Genes (5): FGFR2, NRAS, KMT5B, PTPN11, ACVR1
Column: Table_1.docx-0-Detection_List_of_Molecular_Markers

Genes (5): RB1, ATRX, FGFR3, NTRK2, KRAS
Column: Table_1.docx-0-Detection_List_of_Molecular_Markers_1

Genes (5): MAP2K1, FGFR4, BCOR, NTRK3, SMARCA4
Column: Table_1.docx-0-Detection_List_of_Molecular_Markers_2

Genes (5): SMARCB1, BRAF, MET, PDGFRA, FUBP1
Column: Table_1.docx-0-Detection_List_of_Molecular_Markers_3

Genes (5): H3-3A, CDK4, PEG3, TERT, MYB
Column: Table_1.docx-0-Detection_List_of_Molecular_Markers_4

Genes (5): PIK3CA, TOP3A, CDK6, MYBL1, H3C2
Column: Table_1.docx-0-Detection_List_of_Molecular_Markers_5

Genes (6): H3C3, TP53, PIK3CB, CDKN2A, MYC, CIC
Column: Table_1.docx-0-Detection_List_of_Molecular_Markers_6

Genes (6): CDKN2B, TSC1, EGFR, MYCN, IDH1, PIK3R1
Column: Table_1.docx-0-Detection_List_of_Molecular_Markers_7

Genes (5): FBXW7, NF1, PPM1D, TSC2, IDH2
Column: Table_1.docx-0-Detection_List_of_Molecular_Markers_8

Genes (5): FGFR1, NOTCH1, YAP1, KIT, PTEN
Column: Table_1.docx-0-Detection_List_of_Molecular_Markers_9

Paper: PMC11002900
